Paper: PMC12034699
Source: Rummagene, which extracts columns of genes from supplementary tables. Genes are given as human symbols even where the study used another organism, and not in the table's order.

Column: fonc-15-1550032.nxml-Table_2-Name
Genes (26): ITGA5, MB, RAD23B, VCP, SAA1, ROR2, PDIA3, MKI67, TEAD4, SP110, SMC1A, EWSR1, SERPINE1, CA9, SHCBP1, GAPDH, EDN2, CEBPA, KIF20A, TRA2A, FHL1, AHNAK, PPARA, CCND1, CDCA8, SERPINB3
